Paper: PMC4554536
Source: Rummagene, which extracts columns of genes from supplementary tables. Genes are given as human symbols even where the study used another organism, and not in the table's order.

Column: v1.xml-Table_II-Unnamed_0
Genes (6): NFASC UCHL1 TFF2 TH VIP NPY
